Paper: PMC5550424 (part 10 of 14)
Gene lists read by software from the paper's tables and supplementary files (Rummagene). Names were converted to human gene symbols, whatever the organism studied; row order is not kept.

Column: 41467_2017_212_MOESM4_ESM.xlsx-Hematlas-Genesets-Unnamed_517
Caption: to compute the associations of each ncRNA with over 6000 gene sets18 (Supplementary Data **3**)  Supplementary Data 3
Genes (7): ADAMTS15, ADCYAP1, RACGAP1, RAMP2, ST3GAL6, SYNE3, WDR54

Column: 41467_2017_212_MOESM4_ESM.xlsx-Hematlas-Genesets-Unnamed_518
Caption: to compute the associations of each ncRNA with over 6000 gene sets18 (Supplementary Data **3**)  Supplementary Data 3
Genes (8): GABRG3, IPO5, OPRD1, RANBP17, SLITRK3, VSX1, WRAP73, ZSCAN32

Column: 41467_2017_212_MOESM4_ESM.xlsx-Hematlas-Genesets-Unnamed_519
Caption: to compute the associations of each ncRNA with over 6000 gene sets18 (Supplementary Data **3**)  Supplementary Data 3
Genes (8): BLZF1, ELOVL4, HES2, HOXA1, LHX8, RAPH1, SHISAL2A, WNT1

Column: 41467_2017_212_MOESM4_ESM.xlsx-Hematlas-Genesets-Unnamed_520
Caption: to compute the associations of each ncRNA with over 6000 gene sets18 (Supplementary Data **3**)  Supplementary Data 3
Genes (8): HHEX, RARG, SERPINB7, SLC12A5, TAC1, TMEM163, WNK4, WNT16

Column: 41467_2017_212_MOESM4_ESM.xlsx-Hematlas-Genesets-Unnamed_521
Caption: to compute the associations of each ncRNA with over 6000 gene sets18 (Supplementary Data **3**)  Supplementary Data 3
Genes (8): DUSP6, H4C14, RASAL2, RHOQ, SCD5, SRD5A2, STIP1, WNT2B

Column: 41467_2017_212_MOESM4_ESM.xlsx-Hematlas-Genesets-Unnamed_522
Caption: to compute the associations of each ncRNA with over 6000 gene sets18 (Supplementary Data **3**)  Supplementary Data 3
Genes (8): ANP32A, CFAP91, PLXNA2, PRKG1, PTGER4, RASD1, SHANK2, WNT3

Column: 41467_2017_212_MOESM4_ESM.xlsx-Hematlas-Genesets-Unnamed_523
Caption: to compute the associations of each ncRNA with over 6000 gene sets18 (Supplementary Data **3**)  Supplementary Data 3
Genes (8): BTN3A3, KLF4, MAL, NBR1, OTOP2, RBM24, TGFA, WNT5A

Column: 41467_2017_212_MOESM4_ESM.xlsx-Hematlas-Genesets-Unnamed_524
Caption: to compute the associations of each ncRNA with over 6000 gene sets18 (Supplementary Data **3**)  Supplementary Data 3
Genes (8): ABCC8, FFAR4, GMPR2, HCFC2, RAB33A, RBBP7, RBPMS, WT1

Column: 41467_2017_212_MOESM4_ESM.xlsx-Hematlas-Genesets-Unnamed_525
Caption: to compute the associations of each ncRNA with over 6000 gene sets18 (Supplementary Data **3**)  Supplementary Data 3
Genes (8): ABCC5, CLIC6, DUSP3, EFNA1, NKX2-1, PTGR3, RASL10A, RCN3

Column: 41467_2017_212_MOESM4_ESM.xlsx-Hematlas-Genesets-Unnamed_526
Caption: to compute the associations of each ncRNA with over 6000 gene sets18 (Supplementary Data **3**)  Supplementary Data 3
Genes (8): ADRB2, ARHGEF28, CXCL16, DTYMK, NOL4, SLC1A4, ZAR1, ZNF436

Column: 41467_2017_212_MOESM4_ESM.xlsx-Hematlas-Genesets-Unnamed_527
Caption: to compute the associations of each ncRNA with over 6000 gene sets18 (Supplementary Data **3**)  Supplementary Data 3
Genes (8): ATP6V1G1, BGLAP, IL17D, PCDH11X, PXMP2, RGS22, TFAP2E, ZC3HAV1

Column: 41467_2017_212_MOESM4_ESM.xlsx-Hematlas-Genesets-Unnamed_528
Caption: to compute the associations of each ncRNA with over 6000 gene sets18 (Supplementary Data **3**)  Supplementary Data 3
Genes (8): C2CD4A, CYREN, EPB41L4A, ETV7, RGS7BP, TRAF1, WNT7A, ZEB2

Column: 41467_2017_212_MOESM4_ESM.xlsx-Hematlas-Genesets-Unnamed_529
Caption: to compute the associations of each ncRNA with over 6000 gene sets18 (Supplementary Data **3**)  Supplementary Data 3
Genes (7): ARID3C, CDX2, ERBB4, KCNK3, OVOL1, PRPS2, RGS9BP

Column: 41467_2017_212_MOESM4_ESM.xlsx-Hematlas-Genesets-Unnamed_530
Caption: to compute the associations of each ncRNA with over 6000 gene sets18 (Supplementary Data **3**)  Supplementary Data 3
Genes (7): ADRB1, FBXO36, GPR158, HTR1E, LRP8, RHOB, TCEAL8

Column: 41467_2017_212_MOESM4_ESM.xlsx-Hematlas-Genesets-Unnamed_531
Caption: to compute the associations of each ncRNA with over 6000 gene sets18 (Supplementary Data **3**)  Supplementary Data 3
Genes (8): ASTN1, LHX6, NDC1, NPAS4, PAX9, RHOBTB1, SAT1, ZFPM1

Column: 41467_2017_212_MOESM4_ESM.xlsx-Hematlas-Genesets-Unnamed_532
Caption: to compute the associations of each ncRNA with over 6000 gene sets18 (Supplementary Data **3**)  Supplementary Data 3
Genes (8): CXCL10, FOXD4L4, HS3ST3B1, KCNK1, PCDH10, RHOBTB3, TAC1, ZFPM2

Column: 41467_2017_212_MOESM4_ESM.xlsx-Hematlas-Genesets-Unnamed_533
Caption: to compute the associations of each ncRNA with over 6000 gene sets18 (Supplementary Data **3**)  Supplementary Data 3
Genes (8): EGFLAM, GADD45G, HOXB8, POC1B, RHOD, RMDN1, VAX1, ZIC1

Column: 41467_2017_212_MOESM4_ESM.xlsx-Hematlas-Genesets-Unnamed_534
Caption: to compute the associations of each ncRNA with over 6000 gene sets18 (Supplementary Data **3**)  Supplementary Data 3
Genes (8): DUOXA2, GPR88, MRPS35, NOS1, NPR3, RHOJ, UBFD1, ZIC4

Column: 41467_2017_212_MOESM4_ESM.xlsx-Hematlas-Genesets-Unnamed_535
Caption: to compute the associations of each ncRNA with over 6000 gene sets18 (Supplementary Data **3**)  Supplementary Data 3
Genes (8): ADRA2A, CCDC117, GUCD1, KCNH3, PCDH8, PRKCB, RHOQ, ZNRF4

Column: 41467_2017_212_MOESM4_ESM.xlsx-Hematlas-Genesets-Unnamed_536
Caption: to compute the associations of each ncRNA with over 6000 gene sets18 (Supplementary Data **3**)  Supplementary Data 3
Genes (7): FIGLA, HOXC4, LYSMD2, OCA2, PROK2, RHPN2, TPGS2

Column: 41467_2017_212_MOESM4_ESM.xlsx-Hematlas-Genesets-Unnamed_537
Caption: to compute the associations of each ncRNA with over 6000 gene sets18 (Supplementary Data **3**)  Supplementary Data 3
Genes (7): ANKRD27, CCDC88A, GATA2, GDNF, LTK, RIN1, RPAP1

Column: 41467_2017_212_MOESM4_ESM.xlsx-Hematlas-Genesets-Unnamed_538
Caption: to compute the associations of each ncRNA with over 6000 gene sets18 (Supplementary Data **3**)  Supplementary Data 3
Genes (5): CACNB2, INPP4A, MEX3D, NEUROD2, USP15

Column: 41467_2017_212_MOESM4_ESM.xlsx-Hematlas-Genesets-Unnamed_539
Caption: to compute the associations of each ncRNA with over 6000 gene sets18 (Supplementary Data **3**)  Supplementary Data 3
Genes (7): ASTN2, DMRT1, HCLS1, KRTAP3-1, PTHLH, RNF150, ZBTB16

Column: 41467_2017_212_MOESM4_ESM.xlsx-Hematlas-Genesets-Unnamed_540
Caption: to compute the associations of each ncRNA with over 6000 gene sets18 (Supplementary Data **3**)  Supplementary Data 3
Genes (7): COL9A2, EPAS1, EPS8, MAN2B2, PAX7, RNF207, SYNE1

Column: 41467_2017_212_MOESM4_ESM.xlsx-Hematlas-Genesets-Unnamed_541
Caption: to compute the associations of each ncRNA with over 6000 gene sets18 (Supplementary Data **3**)  Supplementary Data 3
Genes (7): EPAS1, FOXD4L4, LSS, NCAM1, NEUROG1, OSR2, ROR1

Column: 41467_2017_212_MOESM4_ESM.xlsx-Hematlas-Genesets-Unnamed_542
Caption: to compute the associations of each ncRNA with over 6000 gene sets18 (Supplementary Data **3**)  Supplementary Data 3
Genes (7): HMOX1, NKX3-2, PTGER2, RASGRP1, RTN2, UBE2S, ZCCHC2

Column: 41467_2017_212_MOESM4_ESM.xlsx-Hematlas-Genesets-Unnamed_543
Caption: to compute the associations of each ncRNA with over 6000 gene sets18 (Supplementary Data **3**)  Supplementary Data 3
Genes (7): ADRA2A, AIM2, CASP9, CCNA1, INSRR, KCNQ3, RTN4R

Column: 41467_2017_212_MOESM4_ESM.xlsx-Hematlas-Genesets-Unnamed_544
Caption: to compute the associations of each ncRNA with over 6000 gene sets18 (Supplementary Data **3**)  Supplementary Data 3
Genes (7): CD46, CSMD1, DCC, MREG, OVOL1, RTN4RL1, TLL1

Column: 41467_2017_212_MOESM4_ESM.xlsx-Hematlas-Genesets-Unnamed_545
Caption: to compute the associations of each ncRNA with over 6000 gene sets18 (Supplementary Data **3**)  Supplementary Data 3
Genes (7): C11orf96, CDCA7, LRBA, PITX2, PTGFR, RUNX2, VDR

Column: 41467_2017_212_MOESM4_ESM.xlsx-Hematlas-Genesets-Unnamed_546
Caption: to compute the associations of each ncRNA with over 6000 gene sets18 (Supplementary Data **3**)  Supplementary Data 3
Genes (7): CBR3, CHODL, FAM120AOS, GLIPR2, SGSM1, TMOD2, ZNF365

Column: 41467_2017_212_MOESM4_ESM.xlsx-Hematlas-Genesets-Unnamed_547
Caption: to compute the associations of each ncRNA with over 6000 gene sets18 (Supplementary Data **3**)  Supplementary Data 3
Genes (7): ANKRD18A, CDT1, CHMP5, HSPA1B, MSC, MSX1, RYR1

Column: 41467_2017_212_MOESM4_ESM.xlsx-Hematlas-Genesets-Unnamed_548
Caption: to compute the associations of each ncRNA with over 6000 gene sets18 (Supplementary Data **3**)  Supplementary Data 3
Genes (7): ADPRHL1, ASCL1, CNTFR, GRM7, MAX, RYR2, ZCCHC14

Column: 41467_2017_212_MOESM4_ESM.xlsx-Hematlas-Genesets-Unnamed_549
Caption: to compute the associations of each ncRNA with over 6000 gene sets18 (Supplementary Data **3**)  Supplementary Data 3
Genes (7): GPR101, ISL1, KAZALD1, LRRCC1, RRBP1, SAMD14, TIGD3

Column: 41467_2017_212_MOESM4_ESM.xlsx-Hematlas-Genesets-Unnamed_550
Caption: to compute the associations of each ncRNA with over 6000 gene sets18 (Supplementary Data **3**)  Supplementary Data 3
Genes (6): HIRA, NR2C2AP, PLPPR1, PTF1A, SAMHD1, STEAP4

Column: 41467_2017_212_MOESM4_ESM.xlsx-Hematlas-Genesets-Unnamed_551
Caption: to compute the associations of each ncRNA with over 6000 gene sets18 (Supplementary Data **3**)  Supplementary Data 3
Genes (6): GATM, LOX, PAFAH1B1, PITX1, RABGGTB, SASH1

Column: 41467_2017_212_MOESM4_ESM.xlsx-Hematlas-Genesets-Unnamed_552
Caption: to compute the associations of each ncRNA with over 6000 gene sets18 (Supplementary Data **3**)  Supplementary Data 3
Genes (7): DIS3, GSN, KCNH3, LGR5, SCCPDH, WNT1, YIPF5

Column: 41467_2017_212_MOESM4_ESM.xlsx-Hematlas-Genesets-Unnamed_553
Caption: to compute the associations of each ncRNA with over 6000 gene sets18 (Supplementary Data **3**)  Supplementary Data 3
Genes (7): CRMP1, EGFR, HOXA9, OTX2, PELI3, SCIN, WT1

Column: 41467_2017_212_MOESM4_ESM.xlsx-Hematlas-Genesets-Unnamed_554
Caption: to compute the associations of each ncRNA with over 6000 gene sets18 (Supplementary Data **3**)  Supplementary Data 3
Genes (6): GPRC5B, PCDH8, RNF182, SCN1B, SRPX2, TM6SF1

Column: 41467_2017_212_MOESM4_ESM.xlsx-Hematlas-Genesets-Unnamed_555
Caption: to compute the associations of each ncRNA with over 6000 gene sets18 (Supplementary Data **3**)  Supplementary Data 3
Genes (7): FAM163A, FFAR4, HES2, IL15RA, OGT, SCRN1, ZFAND1

Column: 41467_2017_212_MOESM4_ESM.xlsx-Hematlas-Genesets-Unnamed_556
Caption: to compute the associations of each ncRNA with over 6000 gene sets18 (Supplementary Data **3**)  Supplementary Data 3
Genes (6): DNA2, EGR3, KCNMA1, OTP, SCT, THSD1

Column: 41467_2017_212_MOESM4_ESM.xlsx-Hematlas-Genesets-Unnamed_557
Caption: to compute the associations of each ncRNA with over 6000 gene sets18 (Supplementary Data **3**)  Supplementary Data 3
Genes (7): BNC1, CXorf58, FBP1, RGS10, SEC31B, TMEM154, TMEM63B

Column: 41467_2017_212_MOESM4_ESM.xlsx-Hematlas-Genesets-Unnamed_558
Caption: to compute the associations of each ncRNA with over 6000 gene sets18 (Supplementary Data **3**)  Supplementary Data 3
Genes (6): EN2, HOXD11, ITGB3BP, PRICKLE1, PRKAB2, SEMA3D

Column: 41467_2017_212_MOESM4_ESM.xlsx-Hematlas-Genesets-Unnamed_559
Caption: to compute the associations of each ncRNA with over 6000 gene sets18 (Supplementary Data **3**)  Supplementary Data 3
Genes (6): CCNE2, CD47, GAD2, GPR50, SEMA4C, SLC18A3

Column: 41467_2017_212_MOESM4_ESM.xlsx-Hematlas-Genesets-Unnamed_560
Caption: to compute the associations of each ncRNA with over 6000 gene sets18 (Supplementary Data **3**)  Supplementary Data 3
Genes (7): CLDN12, CNRIP1, DPY30, KLHL13, PAX3, PRKCE, SELENON

Column: 41467_2017_212_MOESM4_ESM.xlsx-Hematlas-Genesets-Unnamed_561
Caption: to compute the associations of each ncRNA with over 6000 gene sets18 (Supplementary Data **3**)  Supplementary Data 3
Genes (7): EFHC1, GFRA1, HFE, IL20RA, PPM1E, SERPINH1, TLX3

Column: 41467_2017_212_MOESM4_ESM.xlsx-Hematlas-Genesets-Unnamed_562
Caption: to compute the associations of each ncRNA with over 6000 gene sets18 (Supplementary Data **3**)  Supplementary Data 3
Genes (6): CLIP4, ESPN, FFAR4, FGF7, MEAF6, SEZ6L2

Column: 41467_2017_212_MOESM4_ESM.xlsx-Hematlas-Genesets-Unnamed_563
Caption: to compute the associations of each ncRNA with over 6000 gene sets18 (Supplementary Data **3**)  Supplementary Data 3
Genes (7): CBLN1, CBX4, LRP2, SFMBT2, SLC39A7, THEMIS2, WASL

Column: 41467_2017_212_MOESM4_ESM.xlsx-Hematlas-Genesets-Unnamed_564
Caption: to compute the associations of each ncRNA with over 6000 gene sets18 (Supplementary Data **3**)  Supplementary Data 3
Genes (7): ADAMTS14, DYNC2I2, FZD2, PAPPA, PRDM12, SH3BGRL2, UCP1

Column: 41467_2017_212_MOESM4_ESM.xlsx-Hematlas-Genesets-Unnamed_565
Caption: to compute the associations of each ncRNA with over 6000 gene sets18 (Supplementary Data **3**)  Supplementary Data 3
Genes (7): BANF1, DIO3, EN1, HOXC6, SH3PXD2B, SLCO5A1, WNT16

Column: 41467_2017_212_MOESM4_ESM.xlsx-Hematlas-Genesets-Unnamed_566
Caption: to compute the associations of each ncRNA with over 6000 gene sets18 (Supplementary Data **3**)  Supplementary Data 3
Genes (7): KCNQ3, LCOR, MKX, RAMAC, SHB, TFAP2E, VSIG2

Column: 41467_2017_212_MOESM4_ESM.xlsx-Hematlas-Genesets-Unnamed_567
Caption: to compute the associations of each ncRNA with over 6000 gene sets18 (Supplementary Data **3**)  Supplementary Data 3
Genes (7): GALNT3, LAYN, LXN, NR2F2, SGPP2, SHROOM3, SIX3

Column: 41467_2017_212_MOESM4_ESM.xlsx-Hematlas-Genesets-Unnamed_568
Caption: to compute the associations of each ncRNA with over 6000 gene sets18 (Supplementary Data **3**)  Supplementary Data 3
Genes (7): APOO, NIN, RPS6, SIRPA, SLC6A1, TTYH1, ZNFX1

Column: 41467_2017_212_MOESM4_ESM.xlsx-Hematlas-Genesets-Unnamed_569
Caption: to compute the associations of each ncRNA with over 6000 gene sets18 (Supplementary Data **3**)  Supplementary Data 3
Genes (7): ABTB2, ARHGEF7, EIF2AK1, OGFRL1, SIX5, TNFSF10, ZBTB7A

Column: 41467_2017_212_MOESM4_ESM.xlsx-Hematlas-Genesets-Unnamed_570
Caption: to compute the associations of each ncRNA with over 6000 gene sets18 (Supplementary Data **3**)  Supplementary Data 3
Genes (7): ALX1, CDK5R2, CYP26C1, RBP7, SLC16A13, SP100, TTF2

Column: 41467_2017_212_MOESM4_ESM.xlsx-Hematlas-Genesets-Unnamed_571
Caption: to compute the associations of each ncRNA with over 6000 gene sets18 (Supplementary Data **3**)  Supplementary Data 3
Genes (7): COL2A1, GHR, MAFB, RPRML, SLC16A14, TNFRSF19, VASN

Column: 41467_2017_212_MOESM4_ESM.xlsx-Hematlas-Genesets-Unnamed_572
Caption: to compute the associations of each ncRNA with over 6000 gene sets18 (Supplementary Data **3**)  Supplementary Data 3
Genes (6): GNG12, HTR2C, IRX1, MAB21L4, PJA2, SLC16A3

Column: 41467_2017_212_MOESM4_ESM.xlsx-Hematlas-Genesets-Unnamed_573
Caption: to compute the associations of each ncRNA with over 6000 gene sets18 (Supplementary Data **3**)  Supplementary Data 3
Genes (7): ALX3, ESAM, HOXA10, PAX8, PTGFR, SLC18A2, TCF4

Column: 41467_2017_212_MOESM4_ESM.xlsx-Hematlas-Genesets-Unnamed_574
Caption: to compute the associations of each ncRNA with over 6000 gene sets18 (Supplementary Data **3**)  Supplementary Data 3
Genes (6): COL9A2, HOXD13, LAMP3, MEGF11, PPM1E, RPP25L

Column: 41467_2017_212_MOESM4_ESM.xlsx-Hematlas-Genesets-Unnamed_575
Caption: to compute the associations of each ncRNA with over 6000 gene sets18 (Supplementary Data **3**)  Supplementary Data 3
Genes (7): GPC5, IDNK, SCP2, SGMS1, SLC22A4, SLC60A1, TLL1

Column: 41467_2017_212_MOESM4_ESM.xlsx-Hematlas-Genesets-Unnamed_576
Caption: to compute the associations of each ncRNA with over 6000 gene sets18 (Supplementary Data **3**)  Supplementary Data 3
Genes (7): HOXB7, HSPA6, IFIT5, MNX1, PPP1R26, SLC27A3, SYTL4

Column: 41467_2017_212_MOESM4_ESM.xlsx-Hematlas-Genesets-Unnamed_577
Caption: to compute the associations of each ncRNA with over 6000 gene sets18 (Supplementary Data **3**)  Supplementary Data 3
Genes (7): CDH7, EFNA3, IDS, MAPK4, SLC2A10, UHRF1, ZIC1

Column: 41467_2017_212_MOESM4_ESM.xlsx-Hematlas-Genesets-Unnamed_578
Caption: to compute the associations of each ncRNA with over 6000 gene sets18 (Supplementary Data **3**)  Supplementary Data 3
Genes (7): F2RL1, FNDC3B, KLHL35, NAGS, POLR2I, SLC2A8, WNT2

Column: 41467_2017_212_MOESM4_ESM.xlsx-Hematlas-Genesets-Unnamed_579
Caption: to compute the associations of each ncRNA with over 6000 gene sets18 (Supplementary Data **3**)  Supplementary Data 3
Genes (5): DUOXA1, EGR4, SLC35D3, TOP2A, ZFHX4

Column: 41467_2017_212_MOESM4_ESM.xlsx-Hematlas-Genesets-Unnamed_580
Caption: to compute the associations of each ncRNA with over 6000 gene sets18 (Supplementary Data **3**)  Supplementary Data 3
Genes (7): CALCA, COMMD3, INPP5F, MT1M, NRG1, OASL, SLC4A3

Column: 41467_2017_212_MOESM4_ESM.xlsx-Hematlas-Genesets-Unnamed_581
Caption: to compute the associations of each ncRNA with over 6000 gene sets18 (Supplementary Data **3**)  Supplementary Data 3
Genes (7): KCNQ1, MAP2, MLLT3, PARD3, POU4F1, SLC4A8, TGFB1I1

Column: 41467_2017_212_MOESM4_ESM.xlsx-Hematlas-Genesets-Unnamed_582
Caption: to compute the associations of each ncRNA with over 6000 gene sets18 (Supplementary Data **3**)  Supplementary Data 3
Genes (7): BARHL2, C3orf52, GSC2, HDAC2, KCNJ6, SLC6A9, SSTR1

Column: 41467_2017_212_MOESM4_ESM.xlsx-Hematlas-Genesets-Unnamed_583
Caption: to compute the associations of each ncRNA with over 6000 gene sets18 (Supplementary Data **3**)  Supplementary Data 3
Genes (7): CNNM1, GTPBP4, KCNK2, LPL, OLIG1, PML, SLC7A8

Column: 41467_2017_212_MOESM4_ESM.xlsx-Hematlas-Genesets-Unnamed_584
Caption: to compute the associations of each ncRNA with over 6000 gene sets18 (Supplementary Data **3**)  Supplementary Data 3
Genes (7): KCNK13, NHERF2, NUP98, OCA2, PDE8A, SLCO5A1, TONSL

Column: 41467_2017_212_MOESM4_ESM.xlsx-Hematlas-Genesets-Unnamed_585
Caption: to compute the associations of each ncRNA with over 6000 gene sets18 (Supplementary Data **3**)  Supplementary Data 3
Genes (7): BRINP3, CEP19, ERMARD, GHR, GHSR, GSX1, PRELID3A

Column: 41467_2017_212_MOESM4_ESM.xlsx-Hematlas-Genesets-Unnamed_586
Caption: to compute the associations of each ncRNA with over 6000 gene sets18 (Supplementary Data **3**)  Supplementary Data 3
Genes (5): CACNA1E, CCPG1, CDCA8, MMD2, SMAD6

Column: 41467_2017_212_MOESM4_ESM.xlsx-Hematlas-Genesets-Unnamed_587
Caption: to compute the associations of each ncRNA with over 6000 gene sets18 (Supplementary Data **3**)  Supplementary Data 3
Genes (6): ANKRD11, GUCY1A1, KIFC1, MYO1E, RSPO3, SMAD7

Column: 41467_2017_212_MOESM4_ESM.xlsx-Hematlas-Genesets-Unnamed_588
Caption: to compute the associations of each ncRNA with over 6000 gene sets18 (Supplementary Data **3**)  Supplementary Data 3
Genes (7): ATAD2, FGF5, GSX2, ROBO4, SND1, ZBTB16, ZFYVE28

Column: 41467_2017_212_MOESM4_ESM.xlsx-Hematlas-Genesets-Unnamed_589
Caption: to compute the associations of each ncRNA with over 6000 gene sets18 (Supplementary Data **3**)  Supplementary Data 3
Genes (7): CASP6, HIVEP3, JUN, KIRREL3, POU3F4, RGS9BP, SNPH

Column: 41467_2017_212_MOESM4_ESM.xlsx-Hematlas-Genesets-Unnamed_590
Caption: to compute the associations of each ncRNA with over 6000 gene sets18 (Supplementary Data **3**)  Supplementary Data 3
Genes (7): FSAF1, GATA3, KY, PITX1, PRDM12, RBPJ, SNTA1

Column: 41467_2017_212_MOESM4_ESM.xlsx-Hematlas-Genesets-Unnamed_591
Caption: to compute the associations of each ncRNA with over 6000 gene sets18 (Supplementary Data **3**)  Supplementary Data 3
Genes (7): ADAM8, DMRT2, KIF22, OSR1, PTGFR, SNTB1, UCN

Column: 41467_2017_212_MOESM4_ESM.xlsx-Hematlas-Genesets-Unnamed_592
Caption: to compute the associations of each ncRNA with over 6000 gene sets18 (Supplementary Data **3**)  Supplementary Data 3
Genes (7): CD34, DGKD, MAB21L1, RAB33A, SET, SNX24, WNT3A

Column: 41467_2017_212_MOESM4_ESM.xlsx-Hematlas-Genesets-Unnamed_593
Caption: to compute the associations of each ncRNA with over 6000 gene sets18 (Supplementary Data **3**)  Supplementary Data 3
Genes (6): C5, ITPKB, MX2, PHOX2B, PTGR3, SOCS2

Column: 41467_2017_212_MOESM4_ESM.xlsx-Hematlas-Genesets-Unnamed_594
Caption: to compute the associations of each ncRNA with over 6000 gene sets18 (Supplementary Data **3**)  Supplementary Data 3
Genes (7): CDH7, CLDN14, HRK, LGI3, PENK, RDM1, SORBS3

Column: 41467_2017_212_MOESM4_ESM.xlsx-Hematlas-Genesets-Unnamed_595
Caption: to compute the associations of each ncRNA with over 6000 gene sets18 (Supplementary Data **3**)  Supplementary Data 3
Genes (7): FBN2, FGF9, GUCY1A1, KCNQ5, RABEP1, SORCS2, TBC1D8B

Column: 41467_2017_212_MOESM4_ESM.xlsx-Hematlas-Genesets-Unnamed_596
Caption: to compute the associations of each ncRNA with over 6000 gene sets18 (Supplementary Data **3**)  Supplementary Data 3
Genes (7): ATOH8, DGKG, DRD5, NR4A3, PALS1, RPL13, SOX3

Column: 41467_2017_212_MOESM4_ESM.xlsx-Hematlas-Genesets-Unnamed_597
Caption: to compute the associations of each ncRNA with over 6000 gene sets18 (Supplementary Data **3**)  Supplementary Data 3
Genes (7): CYP26A1, ELMOD1, GNA14, KIF20A, PPP1R3F, SLITRK1, SOX30

Column: 41467_2017_212_MOESM4_ESM.xlsx-Hematlas-Genesets-Unnamed_598
Caption: to compute the associations of each ncRNA with over 6000 gene sets18 (Supplementary Data **3**)  Supplementary Data 3
Genes (7): AMELX, CDH11, CYP26C1, SORCS3, SP7, TPCN1, UBE2B

Column: 41467_2017_212_MOESM4_ESM.xlsx-Hematlas-Genesets-Unnamed_599
Caption: to compute the associations of each ncRNA with over 6000 gene sets18 (Supplementary Data **3**)  Supplementary Data 3
Genes (7): GJB2, HOXB1, LAMP5, PRRG1, SCLY, SPHK1, UNC5B

Column: 41467_2017_212_MOESM4_ESM.xlsx-Hematlas-Genesets-Unnamed_600
Caption: to compute the associations of each ncRNA with over 6000 gene sets18 (Supplementary Data **3**)  Supplementary Data 3
Genes (7): ADRA1A, HOXC5, HOXD12, NPTX1, PRAC1, PSD3, SPRED3

Column: 41467_2017_212_MOESM4_ESM.xlsx-Hematlas-Genesets-Unnamed_601
Caption: to compute the associations of each ncRNA with over 6000 gene sets18 (Supplementary Data **3**)  Supplementary Data 3
Genes (7): FLRT2, HOXB2, INSM2, KIAA1217, MYO5B, RNF141, SPRY4

Column: 41467_2017_212_MOESM4_ESM.xlsx-Hematlas-Genesets-Unnamed_602
Caption: to compute the associations of each ncRNA with over 6000 gene sets18 (Supplementary Data **3**)  Supplementary Data 3
Genes (6): NBN, SFRP1, SLC27A2, SNAI2, SPOCK3, SRC

Column: 41467_2017_212_MOESM4_ESM.xlsx-Hematlas-Genesets-Unnamed_603
Caption: to compute the associations of each ncRNA with over 6000 gene sets18 (Supplementary Data **3**)  Supplementary Data 3
Genes (6): ERBB4, FAM167A, FAM43B, GALR2, LNPEP, SRGAP1

Column: 41467_2017_212_MOESM4_ESM.xlsx-Hematlas-Genesets-Unnamed_604
Caption: to compute the associations of each ncRNA with over 6000 gene sets18 (Supplementary Data **3**)  Supplementary Data 3
Genes (7): AP1S2, CDKN2C, CRHR1, GATA4, KDM4D, NOTUM, SRXN1

Column: 41467_2017_212_MOESM4_ESM.xlsx-Hematlas-Genesets-Unnamed_605
Caption: to compute the associations of each ncRNA with over 6000 gene sets18 (Supplementary Data **3**)  Supplementary Data 3
Genes (7): HPCAL4, PLEKHA7, RAB32, RGS20, SSTR3, TMEM54, YWHAQ

Column: 41467_2017_212_MOESM4_ESM.xlsx-Hematlas-Genesets-Unnamed_606
Caption: to compute the associations of each ncRNA with over 6000 gene sets18 (Supplementary Data **3**)  Supplementary Data 3
Genes (7): CHODL, EPHB1, KITLG, MAPK4, MRPS18B, PAX9, SSTR4

Column: 41467_2017_212_MOESM4_ESM.xlsx-Hematlas-Genesets-Unnamed_607
Caption: to compute the associations of each ncRNA with over 6000 gene sets18 (Supplementary Data **3**)  Supplementary Data 3
Genes (6): ASTN2, EID2B, LRATD1, RLF, SF3A2, ST14

Column: 41467_2017_212_MOESM4_ESM.xlsx-Hematlas-Genesets-Unnamed_608
Caption: to compute the associations of each ncRNA with over 6000 gene sets18 (Supplementary Data **3**)  Supplementary Data 3
Genes (7): AATF, CDH13, CYP1B1, DPY19L2, GPR6, RASGRP3, ST3GAL2

Column: 41467_2017_212_MOESM4_ESM.xlsx-Hematlas-Genesets-Unnamed_609
Caption: to compute the associations of each ncRNA with over 6000 gene sets18 (Supplementary Data **3**)  Supplementary Data 3
Genes (6): EPHA5, FOXO1, LYPD1, PBXIP1, PTGDR, ST6GALNAC5

Column: 41467_2017_212_MOESM4_ESM.xlsx-Hematlas-Genesets-Unnamed_610
Caption: to compute the associations of each ncRNA with over 6000 gene sets18 (Supplementary Data **3**)  Supplementary Data 3
Genes (7): BAIAP2, DMRT2, HOXB6, HROB, PGBD3, SMPD3, ST6GALNAC6

Column: 41467_2017_212_MOESM4_ESM.xlsx-Hematlas-Genesets-Unnamed_611
Caption: to compute the associations of each ncRNA with over 6000 gene sets18 (Supplementary Data **3**)  Supplementary Data 3
Genes (7): ANKRD18B, CEP43, DLX2, HOXB13, MICB, STAT2, STK39

Column: 41467_2017_212_MOESM4_ESM.xlsx-Hematlas-Genesets-Unnamed_612
Caption: to compute the associations of each ncRNA with over 6000 gene sets18 (Supplementary Data **3**)  Supplementary Data 3
Genes (7): CCDC167, COCH, HLA-C, KCNV1, LPL, STX3, TBX2

Column: 41467_2017_212_MOESM4_ESM.xlsx-Hematlas-Genesets-Unnamed_613
Caption: to compute the associations of each ncRNA with over 6000 gene sets18 (Supplementary Data **3**)  Supplementary Data 3
Genes (7): ARL6IP1, CXCL14, ETV4, LEKR1, MYB, SLC6A2, STXBP6

Column: 41467_2017_212_MOESM4_ESM.xlsx-Hematlas-Genesets-Unnamed_614
Caption: to compute the associations of each ncRNA with over 6000 gene sets18 (Supplementary Data **3**)  Supplementary Data 3
Genes (7): CACNA1E, KCNAB1, LGALS3, PARPBP, PAX7, SULF2, TTC7B

Column: 41467_2017_212_MOESM4_ESM.xlsx-Hematlas-Genesets-Unnamed_615
Caption: to compute the associations of each ncRNA with over 6000 gene sets18 (Supplementary Data **3**)  Supplementary Data 3
Genes (7): C14orf132, CACNA1E, CGB7, CXCL8, DKK2, SLC43A3, SUSD4

Column: 41467_2017_212_MOESM4_ESM.xlsx-Hematlas-Genesets-Unnamed_616
Caption: to compute the associations of each ncRNA with over 6000 gene sets18 (Supplementary Data **3**)  Supplementary Data 3
Genes (7): HOXD4, PAX8, RSPO2, ST3GAL6, SVEP1, TMEM35A, ZACN

Column: 41467_2017_212_MOESM4_ESM.xlsx-Hematlas-Genesets-Unnamed_617
Caption: to compute the associations of each ncRNA with over 6000 gene sets18 (Supplementary Data **3**)  Supplementary Data 3
Genes (7): ANKRD27, BARHL1, FCHO2, PDX1, POU4F1, SSX2IP, SYN1

Column: 41467_2017_212_MOESM4_ESM.xlsx-Hematlas-Genesets-Unnamed_618
Caption: to compute the associations of each ncRNA with over 6000 gene sets18 (Supplementary Data **3**)  Supplementary Data 3
Genes (7): ADRA2A, CFHR3, FOXN3, NXPH4, SYT6, TACSTD2, THBD

Column: 41467_2017_212_MOESM4_ESM.xlsx-Hematlas-Genesets-Unnamed_619
Caption: to compute the associations of each ncRNA with over 6000 gene sets18 (Supplementary Data **3**)  Supplementary Data 3
Genes (7): BMP3, FGF9, KLHL42, PYY, SAMD9L, TAL1, TBX2

Column: 41467_2017_212_MOESM4_ESM.xlsx-Hematlas-Genesets-Unnamed_620
Caption: to compute the associations of each ncRNA with over 6000 gene sets18 (Supplementary Data **3**)  Supplementary Data 3
Genes (7): BCL2, BMX, CCND1, POU3F4, TANC2, TBK1, VSX1

Column: 41467_2017_212_MOESM4_ESM.xlsx-Hematlas-Genesets-Unnamed_621
Caption: to compute the associations of each ncRNA with over 6000 gene sets18 (Supplementary Data **3**)  Supplementary Data 3
Genes (6): AZI2, KIZ, PDE4DIP, SIX2, TBC1D1, TRIM9

Column: 41467_2017_212_MOESM4_ESM.xlsx-Hematlas-Genesets-Unnamed_622
Caption: to compute the associations of each ncRNA with over 6000 gene sets18 (Supplementary Data **3**)  Supplementary Data 3
Genes (7): ANKRD35, BHLHE41, GLIPR2, SCP2, TBC1D12, TIMM10, VIPR2

Column: 41467_2017_212_MOESM4_ESM.xlsx-Hematlas-Genesets-Unnamed_623
Caption: to compute the associations of each ncRNA with over 6000 gene sets18 (Supplementary Data **3**)  Supplementary Data 3
Genes (6): ADGRG6, GCNT3, LAT, NOTCH2, POU4F3, TBC1D16

Column: 41467_2017_212_MOESM4_ESM.xlsx-Hematlas-Genesets-Unnamed_624
Caption: to compute the associations of each ncRNA with over 6000 gene sets18 (Supplementary Data **3**)  Supplementary Data 3
Genes (7): CGREF1, CHD5, COL27A1, HOXC13, ICAM5, ISCA2, TBC1D2

Column: 41467_2017_212_MOESM4_ESM.xlsx-Hematlas-Genesets-Unnamed_625
Caption: to compute the associations of each ncRNA with over 6000 gene sets18 (Supplementary Data **3**)  Supplementary Data 3
Genes (7): ALX4, CA3, CFLAR, GPR83, SNAPC5, TBC1D9, WNT7A

Column: 41467_2017_212_MOESM4_ESM.xlsx-Hematlas-Genesets-Unnamed_626
Caption: to compute the associations of each ncRNA with over 6000 gene sets18 (Supplementary Data **3**)  Supplementary Data 3
Genes (7): ANKRD18B, BATF2, FOXD4L3, PREB, SPOCK3, SUSD4, TBKBP1

Column: 41467_2017_212_MOESM4_ESM.xlsx-Hematlas-Genesets-Unnamed_627
Caption: to compute the associations of each ncRNA with over 6000 gene sets18 (Supplementary Data **3**)  Supplementary Data 3
Genes (7): KCTD2, NTRK1, RAB40B, RPS6KA6, TBR1, TEAD2, TLR3

Column: 41467_2017_212_MOESM4_ESM.xlsx-Hematlas-Genesets-Unnamed_628
Caption: to compute the associations of each ncRNA with over 6000 gene sets18 (Supplementary Data **3**)  Supplementary Data 3
Genes (7): ADM, COLGALT2, ENOPH1, FZD2, HCN4, PAX2, TGFBI
